Paper: PMC5006166 (part 8 of 26)
Source: Rummagene, which extracts columns of genes from supplementary tables. Genes are given as human symbols even where the study used another organism, and not in the table's order.

Column: srep32404-s2.csv--gene_9
Caption: Supplementary Information
Genes (2306): ABCA1, ABCA12, ABCA13, ABCA7, ABCB11, ABCB5, ABCC1, ABCC6, ABCC9, ABCF1, ABCF2, ABCG2, ABHD16A, ABHD17C, ABI3BP, ABLIM1, ABLIM3, ABO, ABRAXAS2, ABTB2, ACAN, ACBD6, ACKR1, ACO1, ACOT9, ACOXL, ACSM1, ACSS1, ACTN4, ACVR1, ADA2, ADAD1, ADAM12, ADAM19, ADAM22, ADAM23, ADAM28, ADAM32, ADAMTS12, ADAMTS16, ADAMTS17, ADAMTS18, ADAMTS6, ADAMTSL1, ADARB1, ADCY10, ADCY8, ADCY9, ADD2, ADGRF1, ADGRF5, ADGRG6, ADGRL2, ADGRL3, ADPRS, ADRA1A, ADRA1B, ADRA1D, AEBP1, AFAP1, AFF1, AFG2B, AGBL1, AGBL3, AGBL4, AGER, AGPAT1, AGTR1, AGTR2, AHCYL2, AHRR, AIF1, AIFM2, AIG1, AJAP1, AK5, AK9, AKAP1, AKAP12, AKAP13, AKAP7, AKAP9, AKNAD1, AKR1C3, AKR1C8, ALCAM, ALDH1A2, ALDH1L1, ALDH2, ALDH9A1, ALG14, ALG6, ALG8, ALK, ALMS1, ALOX15, ALPL, ALX4, AMPH, ANGPT1, ANGPTL4, ANK2, ANK3, ANKLE1, ANKRD11, ANKRD12, ANKRD17, ANKRD22, ANKRD26, ANKRD44, ANKRD6, ANKS1B, ANO2, ANO3, ANO4, ANPEP, ANXA11, ANXA4, ANXA5, ANXA6, ANXA9, AOAH, AOX1, AP1G1, AP1S3, APBB1IP, APCDD1, APEH, APLP2, APOBEC3H, APOBEC4, APOLD1, APOM, APPBP2, APTX, ARAP2, ARB2A, ARG1, ARHGAP10, ARHGAP11B, ARHGAP15, ARHGAP20, ARHGAP24, ARHGAP26, ARHGAP35, ARHGEF10, ARHGEF18, ARHGEF28, ARID1B, ARID3A, ARID5B, ARK2C, ARL15, ARL8B, ARMH4, ARNT2, ARPC5, ARVCF, ASAP1, ASIC2, ASPA, ASPH, ASTN1, ASTN2, ASXL3, ATCAY, ATE1, ATF6, ATF6B, ATG5, ATL1, ATM, ATP10A, ATP10B, ATP11A, ATP13A4, ATP2B4, ATP6V0A4, ATP6V1B1, ATP6V1C2, ATP8A1, ATP8B1, ATP9A, ATXN1, ATXN2, ATXN2L, AUH, AUP1, AVEN, BABAM1, BACE2, BACH1, BACH2, BAIAP2, BAIAP2L1, BANK1, BANP, BARX2, BAZ1A, BAZ1B, BAZ2B, BBS5, BCAP29, BCAR1, BCAS1, BCAS3, BCL11A, BCL11B, BCL2, BCL2L11, BCO2, BDNF, BEND5, BEND7, BID, BIN1, BIN2, BLK, BLM, BLMH, BLTP1, BMAL1, BMAL2, BMP5, BMPER, BMPR1A, BNC2, BORCS7, BORCS8, BPIFA1, BPIFA3, BPIFC, BRAP, BRINP2, BRINP3, BRIP1, BSG, BSN, BTBD9, BTN2A1, BTNL2, BTRC, C12orf42, C12orf56, C12orf75, C14orf132, C14orf39, C17orf78, C1QTNF6, C1QTNF7, C1orf174, C2, C22orf31, C2CD2, C6orf15, C6orf47, C6orf58, C8B, C8orf34, CA10, CAB39L, CABS1, CACNA1A, CACNA1C, CACNA1I, CACNA2D2, CACNA2D3, CACNB1, CACNB2, CACNB4, CADM2, CADM3, CADPS, CADPS2, CALCA, CALCR, CALD1, CALHM4, CALN1, CAMK1G, CAMK2B, CAMK2D, CAMK4, CAMKK1, CAMKMT, CAMSAP1, CAMSAP2, CAMTA1, CAPN14, CAPN2, CAPN7, CAPSL, CARD9, CARMIL1, CASP8, CASP8AP2, CASQ2, CAST, CASZ1, CATSPER3, CATSPER4, CATSPERB, CAV2, CBX7, CCDC102A, CCDC146, CCDC148, CCDC170, CCDC3, CCDC33, CCDC38, CCDC62, CCDC63, CCDC69, CCDC81, CCDC83, CCDC91, CCHCR1, CCM2, CCND1, CCNY, CCR2, CCSER1, CCT2, CD163, CD163L1, CD200, CD247, CD276, CD3E, CD44, CD53, CD55, CD6, CD74, CD80, CDC37, CDC42, CDC42BPA, CDC42BPB, CDC42BPG, CDC42SE1, CDCA7L, CDCP1, CDH12, CDH13, CDH15, CDH2, CDH23, CDH26, CDH4, CDH5, CDH6, CDH8, CDH9, CDK10, CDK12, CDK14, CDK5RAP1, CDK5RAP2, CDK6, CDK8, CDKAL1, CDKN1B, CDKN2A, CDKN2B, CDSN, CDYL, CELA1, CELF2, CELSR1, CEMIP, CEMIP2, CENPQ, CEP112, CEP152, CEP57L1, CEP89, CEP95, CERS6, CES1, CES5A, CFAP43, CFAP44, CFAP47, CFAP58, CFAP65, CFAP77, CFDP1, CFH, CFHR3, CFTR, CHD6, CHEK2, CHN1, CHN2, CHRM2, CHRM5, CHRNA1, CHRNA5, CHRNG, CHST11, CHST15, CHST3, CILK1, CILP, CILP2, CISD1, CKAP5, CKM, CLASP2, CLCA1, CLCN6, CLDN10, CLDN14, CLDN2, CLEC12B, CLEC16A, CLEC4M, CLPTM1L, CLSTN2, CLTCL1, CLU, CLYBL, CMIP, CMTM7, CMTM8, CMTR1, CNDP2, CNGB3, CNNM2, CNOT1, CNPY3, CNST, CNTN1, CNTN4, CNTN5, CNTN6, CNTNAP4, CNTNAP5, CNTRL, COG3, COG5, COL11A1, COL11A2, COL12A1, COL13A1, COL14A1, COL18A1, COL19A1, COL1A2, COL23A1, COL25A1, COL26A1, COL28A1, COL2A1, COL4A1, COL4A2, COL4A3, COL4A4, COL5A1, COL8A2, COLEC12, COMMD1, COMMD10, CORO7, COTL1, COX7B2, CPB1, CPEB4, CPLX2, CPM, CPNE4, CPNE7, CPNE9, CPS1, CPT1A, CRACR2A, CRADD, CREB3L2, CREB5, CREBL2, CRMP1, CRNKL1, CRP, CRTC3, CRX, CRYAA, CRYL1, CSF1R, CSGALNACT1, CSMD2, CSMD3, CSNK2A1, CSNK2A2, CSRNP3, CSRP1, CST2, CSTA, CT83, CTDSPL, CTIF, CTNNA2, CTNNA3, CTNND2, CTU2, CUBN, CUX1, CUX2, CWH43, CXADR, CYB5A, CYB5B, CYP1B1, CYP2C8, CYP4F8, CYP7B1, CYRIB, CYTH1, DAAM1, DAB1, DAB2, DAGLA, DAPK1, DARS1, DBNDD1, DBNL, DCAKD, DCBLD1, DCC, DCDC1, DCDC2, DCHS1, DCHS2, DCLK1, DCLK3, DCP1B, DCT, DCUN1D5, DDR1, DDRGK1, DDX39B, DEF8, DEFB125, DENND10, DENND1A, DENND1B, DENND2A, DENND3, DENND4A, DENND4B, DEPDC5, DERA, DEUP1, DGKB, DGKH, DGKQ, DHRS3, DHX16, DIDO1, DIO1, DIP2C, DKK2, DKK3, DLC1, DLG2, DLGAP1, DMPK, DNAAF10, DNAAF9, DNAH10, DNAH11, DNAH3, DNAH8, DNAH9, DNAJC16, DNAJC24, DNAJC6, DNASE2B, DNER, DNM3, DNMBP, DNTTIP1, DOCK1, DOCK3, DOCK5, DOCK7, DOCK8, DOK6, DOT1L, DPEP1, DPF3, DPH2, DPP10, DPP8, DPY30, DPYD, DPYSL2, DRD2, DRGX, DROSHA, DSCAM, DSCAML1, DSE, DTHD1, DTNB, DTWD2, DTX4, DUS4L, DUSP14, DUSP16, DUXA, DYM, DYSF, DZANK1, E2F1, E2F3, EBF1, EBF3, ECI2, EED, EEPD1, EFCAB11, EFCAB14, EFCAB6, EFEMP1, EFHC2, EHMT1, EHMT2, EIF2AK1, EIF3A, EIF3F, EIF3K, EIF3L, EIF4G1, ELAVL4, ELF1, ELL, ELMO1, ELP1, EMC8, EML2, EML6, ENPEP, ENPP3, EPHA5, EPO, EPSTI1, ERAP2, ERBB3, ERC2, ERCC4, ERG, ERGIC1, ERN2, ERO1A, ERO1B, ERP44, ESPL1, ESR1, ESRRG, ETAA1, ETFB, ETS1, ETV6, EVA1C, EXOC1, EXOC4, EXOSC2, EXT1, EYA1, EYA2, EYA4, EYS, F13A1, F2, FA2H, FADS1, FAM110B, FAM124B, FAM133A, FAM135B, FAM13A, FAM149A, FAM184B, FAM217A, FAM227B, FAM234A, FAM3C, FAM53B, FANCA, FARP1, FARS2, FARSA, FAS, FASTKD2, FAT1, FAT3, FAT4, FBLIM1, FBLN1, FBN2, FBXL17, FBXL20, FBXO11, FBXO15, FBXO21, FBXO38, FBXO42, FCER1A, FCGR2A, FDFT1, FECH, FEN1, FER, FERRY3, FGD5, FGD6, FGF10, FGF12, FGF13, FGF14, FGG, FGGY, FHIT, FHOD3, FKBP6, FKTN, FLACC1, FLNB, FLOT1, FLT1, FMN1, FMN2, FMNL2, FN1, FNBP1L, FNDC3B, FNDC8, FOS, FOXE1, FOXK1, FOXN3, FOXO3, FOXP2, FRA10AC1, FREM1, FREM2, FRMD3, FRMD7, FRMPD4, FRY, FSTL4, FTO, FUBP3, FUT2, FUT7, FXN, FXYD1, FXYD3, FYB1, G6PD, GABBR2, GABRB1, GABRG3, GADL1, GAL, GALNT10, GALNT14, GALNT17, GALNT18, GALNT3, GALNT5, GALNTL5, GALNTL6, GALP, GAP43, GAREM1, GARIN2, GATA3, GATAD2A, GBE1, GCKR, GDF5, GEMIN7, GET1, GFAP, GFM1, GFOD1, GFRA1, GFRA3, GGT1, GIGYF1, GJB2, GLI2, GLIPR2, GLIS2, GLIS3, GLT1D1, GLT8D1, GMDS, GNA12, GNA14, GNA15, GNAI1, GNAO1, GNAS, GNG2, GNG4, GNG7, GNL3, GNPTAB, GOLGA1, GOLGA3, GOLGA8H, GOLGB1, GOLM1, GP1BA, GPA33, GPALPP1, GPANK1, GPATCH1, GPC6, GPLD1, GPM6A, GPR137C, GPR149, GPR156, GPR158, GPR160, GPR176, GPR183, GPR19, GPR35, GPR37, GPR39, GPR65, GPR88, GRAMD1B, GRB10, GRB2, GREB1, GRIA4, GRID2, GRIK1, GRIK2, GRIK4, GRIN2A, GRIN2B, GRIN3A, GRIP1, GRK4, GRK5, GRM1, GRM4, GRM5, GRM7, GRM8, GSAP, GSDMA, GSDME, GSG1, GSTA4, GSTM1, GTF2F1, GTF2H1, GTF2H4, GUCY1A1, GUCY1A2, GYPC, HAL, HAO1, HAPLN1, HAUS1, HBB, HBG1, HBZ, HDAC4, HDAC7, HDAC9, HECTD4, HEPHL1, HFE, HHLA2, HIBADH, HIBCH, HIC2, HIF1AN, HINT3, HIP1, HIRA, HIVEP3, HK2, HKDC1, HLA-B, HLA-C, HLA-DOB, HLA-DPA1, HLA-DPB1, HLA-DQB1, HLA-DQB2, HLA-DRA, HLA-DRB1, HLTF, HMCN1, HNF1A, HNF1B, HNF4G, HORMAD2, HOXC4, HPR, HPSE, HPSE2, HROB, HS3ST3A1, HS6ST3, HSD11B1, HSD17B12, HSD17B8, HSDL2, HSF2, HSP90AA1, HSPA14, HSPA1B, HSPA1L, HSPB8, HSPE1-MOB4, HTR1E, HTR7, HTT, HUNK, HYCC1, HYKK, IBSP, ICA1, ICAM1, ICAM3, ICAM5, IDUA, IFIT1B, IFNGR1, IFNL3, IFRD1, IFT80, IGF2BP1, IGF2R, IGLL1, IGSF21, IKZF2, IKZF3, IL10, IL10RB, IL12B, IL12RB2, IL13, IL17F, IL17RA, IL17RC, IL17RD, IL18, IL18R1, IL21R, IL23R, IL26, IL27, IL2RA, IL2RB, IL33, IL33R, IL38, IL40, IL5RA, IL7R, ILDR1, ILF2, ILF3, ILRUN, IMPG2, INO80, INPP4B, INPP5A, INPP5B, INSIG2, INSR, INTS11, INTS13, INTS2, IP6K3, IPCEF1, IPMK, IPO11, IPO8, IQGAP2, IQSEC3, IRAG1, IRAG2, IREB2, IRF5, IRS1, ISG20, ISM1, ITCH, ITFG1, ITGA1, ITGA4, ITGA8, ITGAM, ITGAX, ITGB8, ITIH1, ITIH3, ITIH5, ITPA, ITPK1, ITPKB, ITPR1, ITPR3, ITPRID1, ITPRID2, IVD, IZUMO1, JADE2, JAG1, JAKMIP1, JAML, JARID2, JAZF1, JMJD4, JPH3, KANK1, KANSL1L, KAT2B, KAZN, KBTBD12, KCNAB1, KCNB1, KCNB2, KCND3, KCNG2, KCNH1, KCNIP1, KCNIP4, KCNJ6, KCNK10, KCNK17, KCNK2, KCNK5, KCNMA1, KCNMB3, KCNN3, KCNQ1, KCNQ5, KCNT2, KCTD16, KDM1A, KDM3A, KHDRBS2, KIAA0040, KIAA0319L, KIAA1217, KIAA1549L, KIAA1671, KIAA1958, KIF13B, KIF16B, KIF1B, KIF20B, KIF26B, KIF7, KIFC3, KIRREL1, KIRREL3, KITLG, KLF12, KLF5, KLHL22, KLHL32, KLHL33, KLHL7, KMT5C, KRT1, KRT33A, KYNU, L3MBTL4, LACTB2, LAMA1, LAMB1, LAMC3, LARGE1, LARGE2, LARP6, LARS2, LBX1, LCOR, LDB2, LDLRAD4, LEF1, LEKR1, LEMD2, LEPROTL1, LGALS13, LGR4, LHFPL2, LHFPL3, LHFPL5, LHFPL6, LHX6, LILRB4, LIMCH1, LIN28A, LIN7C, LINGO2, LIPC, LLGL1, LMBRD2, LNX1, LNX2, LOXHD1, LOXL1, LPCAT1, LPIN2, LPP, LPXN, LRBA, LRIG1, LRMDA, LRP1, LRP2, LRP5, LRPAP1, LRRC18, LRRC2, LRRC20, LRRC31, LRRC34, LRRC7, LRRIQ4, LRRK2, LRRTM4, LSM11, LSM4, LSP1, LSS, LST1, LTA, LTA4H, LTBP1, LTBP2, LTC4S, LUC7L, LUZP1, LXN, LY6D, LY6G5B, LY6G6C, LY6G6F, LY6K, LYN, LYST, LZTR1, LZTS2, MACF1, MAD1L1, MAGI1, MAGI3, MAGOH, MAK, MAML1, MAML2, MAMLD1, MAN2B2, MAOA, MAP2K5, MAP3K5, MAP3K7CL, MAP3K8, MAP4K4, MAPK10, MAPK4, MAPKAP1, MAPT, MARK3, MARK4, MAST3, MATN2, MBP, MBTPS2, MC1R, MCAT, MCC, MCCC2, MCF2L, MCHR2, MCM3AP, MCPH1, MCTP1, MCTP2, MDGA2, ME2, MECOM, MED13, MED24, MED27, MEF2C, MEF2D, MEGF11, MEOX2, METTL24, MEX3C, MFHAS1, MGAT4C, MGAT5B, MGST2, MGST3, MIA3, MICAL2, MICAL3, MICB, MIIP, MIMS1, MINDY4, MITF, MKKS, MKX, MLF1, MLLT3, MLX, MMAB, MME, MMP17, MMP26, MMS22L, MN1, MOB3B, MOB4, MOGAT1, MORC1, MPP7, MPPED2, MRPL37, MRPL4, MRPL43, MRPL47, MRPL48, MRRF, MS4A6A, MSH3, MSH5, MSRA, MSRB3, MST1, MTAP, MTDH, MTG1, MTHFD2L, MTHFS, MTMR3, MTURN, MTUS1, MTUS2, MTX1, MUC16, MUC21, MUCL3, MUSK, MVB12B, MVK, MX2, MYB, MYEF2, MYH14, MYH6, MYH7B, MYH9, MYL2, MYLK, MYLK4, MYNN, MYO15A, MYO16, MYO18B, MYO19, MYO1D, MYO5A, MYO5B, MYOF, MYOM2, MYPN, MYT1, NAA25, NAA60, NAALADL2, NACA2, NACC2, NALF1, NAP1L4, NAT8, NAV2, NAV3, NBAS, NBEA, NCAM1, NCAM2, NCAPH2, NCK2, NCKAP5, NCOA1, NCOA6, NCOR2, NCR3, NDFIP1, NDST1, NDST4, NDUFB6, NDUFB9, NEDD4, NEDD4L, NEDD9, NEGR1, NELL1, NETO1, NF1, NFASC, NFIC, NFKB1, NFKBIL1, NFRKB, NHS, NIBAN1, NID1, NIN, NIPA1, NIPAL4, NKAIN2, NKX2-3, NLGN1, NLGN4X, NLRC5, NLRP1, NLRP11, NLRP13, NLRP9, NMT1, NOC3L, NOD2, NOL4, NOL8, NOS1, NOTCH4, NOX4, NPAS2, NPAS3, NPLOC4, NPRL3, NR3C2, NR5A2, NRG3, NRG4, NRIP1, NRP1, NRP2, NRXN2, NRXN3, NSD1, NSF, NT5DC1, NTM, NTMT1, NTN1, NTNG1, NTNG2, NTRK2, NTRK3, NUDCD1, NUDT17, NUGGC, NUP205, NUP210, NUP35, NUP37, NUP58, NUP62, NVL, NWD2, NXPE1, NXPE4, NXPH1, NXPH2, OLA1, OLFM3, OLFML2B, ONECUT3, OPCML, OPRM1, OPTN, OR12D3, OR2L13, OR4A15, OR51B2, OR51B5, OR51B6, OR51E2, OR51F1, OR51I1, OR52I2, OR8A1, OR9Q1, OSBP2, OSBPL10, OSBPL1A, OSBPL3, OSBPL5, OSBPL8, OSGIN1, OSM, OSMR, OSTM1, OTOG, OTOGL, OTUD3, OTUD7A, P2RX7, P2RY12, P2RY2, PAAF1, PACRG, PAG1, PALD1, PALM2AKAP2, PANK1, PANX1, PAPSS1, PARD3, PARD3B, PARK7, PARP1, PARVA, PATJ, PAX5, PAX8, PAX9, PBX1, PBX2, PCCA, PCDH11X, PCDH7, PCDH9, PCIF1, PCM1, PCMTD1, PCNT, PCSK2, PCSK5, PCSK6, PDE10A, PDE11A, PDE1C, PDE3A, PDE4A, PDE4B, PDE4D, PDE6D, PDE7A, PDE7B, PDE8A, PDGFD, PDGFRL, PDILT, PDSS1, PDZRN3, PDZRN4, PEBP4, PEPD, PEX14, PFKP, PGBD1, PGLYRP3, PGR, PHACTR1, PHACTR2, PHACTR3, PHEX, PHF2, PHF20, PIAS2, PIEZO2, PIGN, PIGQ, PIGU, PIK3AP1, PIK3CB, PIK3CG, PIP5K1B, PITPNC1, PITRM1, PKD2L1, PKHD1, PKIA, PKNOX2, PLA2G3, PLA2G4C, PLA2G4F, PLA2G6, PLAGL1, PLB1, PLCB1, PLCE1, PLCG2, PLCL1, PLCL2, PLCXD3, PLD5, PLEKHA7, PLEKHD1, PLEKHG1, PLEKHM1, PLEKHM3, PLK3, PLOD1, PLPP3, PLPPR1, PLS1, PLS3, PLXDC2, PLXNA2, PLXNA4, PMEPA1, PNKD, PNO1, PNPLA5, PNPLA6, PODXL, POLI, POLQ, POLR1D, POLR1H, POLR3C, POP4, POPDC1, POU2AF1, POU2F1, POU2F3, POU5F1, PPA2, PPAN, PPARD, PPARGC1A, PPAT, PPFIBP1, PPHLN1, PPIH, PPIL2, PPM1H, PPP1R12B, PPP1R18, PPP2R1B, PPP2R2B, PPP6R3, PPT2, PRB2, PRCP, PRDM10, PRDM11, PRDM14, PRDM15, PRDM16, PRDM7, PREX1, PREX2, PRICKLE2, PRIM2, PRKAA1, PRKAG2, PRKAR2B, PRKCA, PRKCQ, PRKN, PRL, PRMT1, PRNP, PROM1, PRPF18, PRR16, PRR5, PRR5L, PRRC2A, PRUNE1, PSAT1, PSCA, PSMB4, PSMD3, PSORS1C1, PSORS1C2, PTBP3, PTCHD1, PTGER3, PTGES, PTGFR, PTGIR, PTGS2, PTHLH, PTK7, PTPDC1, PTPN14, PTPN2, PTPN21, PTPN9, PTPRE, PTPRJ, PTPRK, PTPRM, PTPRR, PTPRS, PTPRT, PUM1, PVALEF, PXDNL, PXMP4, PYGL, PYROXD2, QSER1, QTGAL, R3HDM1, RAB20, RAB3C, RAB40C, RAB6B, RABGAP1L, RAC2, RAD1, RAD51B, RAI14, RALY, RAMP1, RANBP1, RANBP17, RANBP3L, RAP1GAP2, RAPGEF1, RARB, RARS1, RASAL2, RASGEF1C, RASGRF1, RASGRF2, RASGRP3, RASL10B, RASSF5, RAVER1, RBFOX1, RBFOX2, RBL2, RBM26, RBMS3, RBP1, RCAN2, RCL1, RDH5, RECQL, RELA, RELCH, RELN, REPS2, RERG, RFT1, RFTN1, RFX2, RFX3, RGMA, RGS14, RGS6, RGS7, RHBDL1, RHD, RHPN2, RIC8B, RIIAD1, RIMS1, RIN3, RING1, RIPK4, RIT1, RIT2, RMDN2, RNF144B, RNF149, RNF152, RNF181, RNF182, RNF212, RNF220, RNF43, RNF5, RNF7, RNLS, ROBO1, ROBO2, ROPN1, ROR1, ROR2, RORA, RORB, RPA3, RPE65, RPRD2, RPS11, RPS6KA2, RPS6KA5, RPTOR, RRBP1, RRM1, RSBN1, RSPH1, RSPH14, RSPH4A, RSRP1, RSU1, RTEL1, RTF2, RTP3, RUNDC3B, RUNX1, RUNX2, RWDD1, RXFP2, RXRB, RYR3, S1PR2, SAFB2, SAMD12, SAMD4A, SAMD9L, SAMM50, SAR1A, SASH1, SATB1, SATB2, SAXO1, SBF1, SBF2, SCAI, SCAND3, SCAPER, SCCPDH, SCFD2, SCG3, SCGB1A1, SCGB1D2, SCHIP1, SCLT1, SCN1A, SCN2B, SCN3A, SCN7A, SCN8A, SCTR, SCUBE1, SDK1, SDK2, SDR9C7, SEC13, SEC16B, SEL1L3, SEMA3A, SEMA3C, SEMA3E, SEMA4G, SEMA5A, SEMA6B, SENP6, SERAC1, SERGEF, SERPINA1, SERPINB5, SERPINE2, SETBP1, SEZ6L, SEZ6L2, SF3B1, SFMBT1, SFSWAP, SFTA2, SFTPD, SGCG, SGCZ, SGIP1, SGK1, SGPL1, SGSH, SGSM1, SH3BP5, SH3GL2, SH3RF1, SH3TC1, SHANK2, SHC4, SHISA9, SHKBP1, SHQ1, SHROOM3, SIGIRR, SIM1, SIPA1L1, SIRPA, SIRT4, SIX6, SKAP1, SKIC2, SKIL, SLC10A7, SLC12A8, SLC12A9, SLC13A1, SLC13A3, SLC14A1, SLC14A2, SLC15A1, SLC15A4, SLC17A3, SLC17A5, SLC17A8, SLC19A3, SLC1A2, SLC22A1, SLC22A12, SLC22A2, SLC22A3, SLC24A2, SLC24A3, SLC24A5, SLC25A37, SLC25A43, SLC26A3, SLC26A5, SLC26A9, SLC28A3, SLC29A3, SLC2A13, SLC2A9, SLC30A6, SLC30A8, SLC34A1, SLC35F1, SLC35F3, SLC35F4, SLC36A4, SLC38A7, SLC39A1, SLC39A10, SLC39A11, SLC44A4, SLC45A2, SLC47A1, SLC4A5, SLC5A11, SLC5A12, SLC67A1, SLC6A17, SLC6A19, SLC6A20, SLC6A3, SLC6A5, SLC7A8, SLC7A9, SLC8A1, SLC8A3, SLC9A1, SLC9A4, SLC9A8, SLIT1, SLIT2, SLIT3, SLX4, SMAP2, SMARCA2, SMG6, SMIM8, SMOC1, SMTN, SMU1, SMYD2, SMYD3, SNCA, SND1, SNRNP48, SNRPC, SNRPD3, SNTB1, SNTG1, SNX13, SNX27, SNX29, SNX9, SOAT1, SOD2, SORBS1, SORBS2, SORCS1, SORCS2, SORCS3, SORL1, SOX17, SOX6, SP1, SP100, SP7, SPAG16, SPAST, SPATA13, SPATA31E1, SPATA33, SPATA6L, SPEF2, SPHKAP, SPINK8, SPIRE1, SPMIP2, SPOCK3, SPON1, SPRED3, SPSB1, SPSB4, SPTA1, SPTBN4, SPTBN5, SQOR, SRBD1, SRCIN1, SRGAP1, SRPK1, SRRM4, ST18, ST6GALNAC3, ST8SIA6, STAMBPL1, STARD3NL, STAT3, STAT4, STIM1, STK10, STK11, STK24, STK26, STK3, STK31, STK32B, STK32C, STK36, STK38L, STK39, STK40, STMN2, STON2, STOX1, STOX2, STRN4, STXBP4, STXBP5, STXBP6, SUGCT, SULF2, SULT1B1, SULT2B1, SULT4A1, SUMF2, SURF4, SUSD5, SV2B, SV2C, SVEP1, SVIL, SYCE3, SYK, SYNDIG1, SYNE1, SYNJ2, SYNJ2BP, SYNPO, SYT1, SYT14, SYT17, SYT9, TAB2, TACC1, TACC2, TACC3, TAF15, TAF1B, TAF5L, TAFA1, TAFA2, TAFA5, TAP1, TAP2, TBC1D1, TBC1D21, TBC1D22A, TBC1D26, TBC1D2B, TBC1D31, TBC1D9, TBCEL, TBCK, TBX10, TBX2, TBX21, TCERG1, TCF19, TCF25, TCF3, TCF4, TCF7L1, TCF7L2, TCP11, TDO2, TECRL, TECTB, TEKTL1, TENM1, TENM2, TENM4, TERT, TESK2, TESMIN, TESPA1, TET2, TEX36, TFAP2B, TFAP2D, TFB1M, TFDP2, TFF1, TFR2, TFRC, TGFB1, TGFB2, TGFBR2, TGFBR3, THBD, THOC1, THSD7A, THSD7B, TIAM1, TIAM2, TICRR, TIMELESS, TIMM21, TIMM23, TIMP2, TIMP3, TIPARP, TIRAP, TJAP1, TJP2, TLE4, TLL1, TLN2, TLR1, TLR10, TM7SF2, TM7SF3, TM9SF4, TMC2, TMCO1, TMEM108, TMEM131L, TMEM132B, TMEM132C, TMEM132D, TMEM183A, TMEM201, TMEM213, TMEM233, TMEM248, TMEM258, TMEM263, TMEM51, TMEM79, TMEM87A, TMPO, TMPRSS15, TMPRSS4, TMPRSS6, TMTC2, TNFRSF11A, TNFRSF11B, TNFRSF13B, TNFRSF19, TNFSF15, TNIK, TNIP1, TNKS, TNNT2, TNNT3, TNPO3, TNR, TNRC6B, TNS1, TNXB, TOGARAM1, TOMM40, TOP3B, TOPAZ1, TOX2, TP73, TPM4, TPPP, TRAM2, TRAPPC3, TRAPPC9, TRDMT1, TRDN, TREM1, TRIM10, TRIM15, TRIM31, TRIM39, TRIM41, TRIM46, TRPM3, TRPM8, TRPS1, TSBP1, TSHR, TSHZ2, TSLIG3B, TSPAN11, TSPAN14, TSPAN15, TSPAN18, TSPAN9, TSPEAR, TSPYL5, TSSK6, TTC3, TTC6, TTL, TTLL11, TTLL6, TUBD1, TUBGCP3, TUSC3, TXNRD2, TYK2, TYMP, TYR, TYRO3, UBA6, UBASH3B, UBE2D2, UBE2J1, UBE2L3, UBE2Q2, UBE2V1, UBE3C, UBE4B, UBLCP1, UBQLNL, UBR7, UBXN4, UCK2, UFSP1, UGGT2, UGT1A10, UGT2B7, UGT3A2, UHRF1, UMOD, UMODL1, UNC13C, UNC5C, UNC5D, UNCX, UPB1, UQCC1, URI1, UROC1, USF3, USH2A, USP22, USP3, USP40, USP43, USP47, USP53, USP8, UST, UTRN, UTS2B, VANGL1, VARS2, VASH2, VAT1L, VAV2, VAV3, VAX2, VDR, VEZT, VIT, VLDLR, VOPP1, VPS13B, VPS37A, VRK3, VSIG2, VSTM1, VSTM2A, VSTM4, VWA3B, VWA7, VWA8, WAPL, WASL, WDFY3, WDFY4, WDPCP, WDR12, WDR20, WDR25, WDR33, WDR37, WDR72, WDR82, WIPF1, WIPF2, WIPF3, WLS, WNK2, WNT3A, WNT4, WRN, WSCD2, WWC1, WWOX, WWP2, WWTR1, XIRP2, XKR4, XKR6, XKR9, XPO7, XRN1, XYLT1, YBX3, YDJC, YEATS2, YES1, ZAN, ZBP1, ZBTB11, ZBTB20, ZBTB38, ZBTB46, ZBTB7C, ZC3H3, ZC3H7A, ZC3HAV1, ZDHHC19, ZDHHC6, ZFAT, ZFP90, ZFP91, ZFPM2, ZFYVE28, ZGPAT, ZHX2, ZKSCAN3, ZMAT4, ZMIZ1, ZMYND11, ZNF112, ZNF165, ZNF207, ZNF229, ZNF276, ZNF282, ZNF300, ZNF311, ZNF318, ZNF366, ZNF385B, ZNF395, ZNF396, ZNF423, ZNF468, ZNF488, ZNF516, ZNF521, ZNF555, ZNF608, ZNF652, ZNF704, ZNF71, ZNF784, ZNF789, ZNF804B, ZNF81, ZNF827, ZNF83, ZNF831, ZNF844, ZSCAN12, ZSCAN26, ZSCAN31, ZSWIM3, ZWINT
